Paper: PMC11852866
Source: Rummagene, which extracts columns of genes from supplementary tables. Genes are given as human symbols even where the study used another organism, and not in the table's order.

Column: 12967_2025_6244_MOESM2_ESM.docx-1-Unnamed_0
Genes (23): ADGRE1 ARG1 CCL2 CCL3 CCL4 CCR2 CD163 CD68 CLEC10A CLEC7A CSF1R CX3CR1 IL10 IL6 ITGAM ITIH5 LGALS3 MMP2 MMP9 MRC1 PCNA RETNLB SPP1
